Paper: PMC4916986
Source: Rummagene, which extracts columns of genes from supplementary tables. Genes are given as human symbols even where the study used another organism, and not in the table's order.

Column: f1000research-5-8981.nxml--Target
Genes (5): CD4, CD40, ICOS, IL6R, TNFRSF13C
